Paper: PMC6072706
Gene lists read by software from the paper's tables and supplementary files (Rummagene). Names were converted to human gene symbols, whatever the organism studied; row order is not kept.

Column: 41388_2018_277_MOESM4_ESM.xlsx-Targetscan-Human_ortholog_of_target_gene
Caption: To identify genes that are differentially expressed (DE) between gliomas and PNET (Fig. **1**)  Supplementary Data Table 1
Genes (100): NETO1, PALM2AKAP2, TMEM255A, PEF1, RTN4RL1, SLC35G2, CEP170B, E2F5, MYCN, SLC6A17, CCNE2, KIAA1217, ADAM22, SLC12A2, ZDHHC17, CASP2, FOXP1, IGFBP3, PPP2R3A, SRPRA, VCPIP1, CLOCK, HECW2, YTHDC1, ITSN1, RELN, FGFR1, AFF4, NOTCH1, LHFPL4, CCND1, RPS6KA4, ADIPOR2, CDK6, TCF12, VWA5B2, TMEM167B, SCN2B, HTR2C, ADD2, OXSR1, CALCR, SHKBP1, EEF2K, SYT1, PEA15, MET, SLC31A2, ACBD3, GJB4, RRAS, SH2B3, SHISA7, ASIC2, FUT8, FAM167A, ARHGAP1, C1orf21, SLC44A2, ACTR1A, CBFA2T3, UCK2, MCFD2, DNAJC16, ENG, TBCK, LETMD1, CDC25A, CACNA1E, BNC2, KITLG, ZNF282, ZDHHC23, ST8SIA3, GALNT7, POU2F1, GPR85, GNAO1, OSGIN2, SDK2, GPR158, NSMCE4A, SNX30, SATB2, MLLT3, TAF4B, NAMPT, SOCS4, TFRC, MAP1A, GMNC, TFDP2, EML5, PLOD1, COPS7B, ESRRA, DDX17, JAKMIP1, NOTCH2, PARP8
